Paper: PMC11971224
Gene lists read by software from the paper's tables and supplementary files (Rummagene). Names were converted to human gene symbols, whatever the organism studied; row order is not kept.

Column: 277_2024_6182_MOESM1_ESM.docx-0-ABCB1
Genes (38): ANKRD26 BIRC3 BRCA1 BCOR BLNK BTK ATRX B2M ATM BRIP1 ABL1 BAX BCL10 BCORL1 ATG2B ATP6V1B2 APC BCL11B BRCA2 BPGM AXIN1 BRD4 ARID5B BLM BTG2 ARID2 BTG1 ASXL2 ARID1A CACNA1H BCL6 ARID1B AKT3 BCL2 BCL7A ALK ASXL1 BRAF

Column: 277_2024_6182_MOESM1_ESM.docx-0-CALR
Genes (38): CSF3R CDK6 CARD11 CHD8 CD79B CUX1 CD70 CBLC DIS3 CSF1R CD79A DDX41 CIITA CD58 CDKN1B CYLD DHFR CDC25C CCND3 CTCF CRLF2 DDX3X CHEK2 CEBPE CREBBP CXCR4 CHD2 CBL CD22 CEBPA CDKN1A CCR4 CCND1 CBLB CDKN2B CD28 CIC CDKN2A

Column: 277_2024_6182_MOESM1_ESM.docx-0-DKC1
Genes (38): FAS EGR2 DTX1 GATA3 EP300 EPHA7 DUSP2 ETV6 TENT5C FOXO1 DNM2 FLT3 G6PC3 GATA2 ERG DNMT3A ELANE GATA1 ETNK1 EBF1 FBXO11 GFI1 FAT4 GNA13 EED EGR1 EPOR FGFR3 FAT1 FBXW7 GNAI2 ERBB3 FAT3 EGLN1 DOT1L DNAH10 EZH2 EGFR

Column: 277_2024_6182_MOESM1_ESM.docx-0-GNAS
Genes (38): ID3 ITPKB ITK JAK2 KRT20 IDH1 IKZF1 H1-2 HUWE1 JAK3 IKZF3 HAX1 IDH2 GNB1 H1-4 KMT2D IKZF2 IKBKB JUNB H1-5 HRAS KRAS IRF4 KIT HFE H1-3 KMT2C KDM6A GSKIP KLF2 KMT2B IGLL5 IRF8 KLHL6 JAK1 KAT6A KMT2A IL7R

Column: 277_2024_6182_MOESM1_ESM.docx-0-LMO2
Genes (38): NTRK1 NRAS MYC NFKBIE NOTCH2 MLH1 MDM2 PAX5 NT5C2 MTOR PALB2 MEF2B MYOM2 MAX MYD88 PDGFRA NTRK3 NFKBIA NOTCH4 NTRK2 NOTCH1 MSH6 LTB NUDT15 MAP2K1 P2RY8 NOTCH3 LYN NF1 PDGFRB MPL MED12 MFHAS1 NBN MSH2 NPM1 MGA MCL1

Column: 277_2024_6182_MOESM1_ESM.docx-0-PHF6
Genes (38): POU2AF1 RAD50 PIM2 RPL10 PLCG1 POT1 PMS2 RTEL1 PRPF8 PTPN2 RAD21 RUNX1 PLCG2 PTPRT PML PPM1D PRKCB PRF1 RARA PTEN SBDS PIK3R1 PIK3CD PTPN11 PIGA PTPRD RELN RPS15 PIK3CA RB1 RHOA PRKD2 PTPN6 PTCH1 RRAGC PRKDC PRDM1 PIM1

Column: 277_2024_6182_MOESM1_ESM.docx-0-SETBP1
Genes (36): TET2 SRSF2 SUZ12 SETD2 SOCS1 STAT5B SMARCB1 STAG2 SYK SF1 SP140 STAT6 SMARCA4 TERT SH2B3 TNFAIP3 SMC3 TINF2 SETDB1 TNFRSF14 SLC29A1 SMC1A SF3B1 SETD1B SGK1 TET1 SF3A1 SH2D1A SPEN TBL1XR1 TAL1 STAT5A TP53 SRP72 CDC50A STAT3

Column: 277_2024_6182_MOESM1_ESM.docx-0-TPMT
Genes (16): TYK2 NSD2 WT1 ZRSR2 TRAF3 XPO1 TRAF5 U2AF2 ZAP70 ZMYM3 UBR5 VHL U2AF1 ZFHX4 WAS TRAF2
